Paper: PMC10652142
Source: Rummagene, which extracts columns of genes from supplementary tables. Genes are given as human symbols even where the study used another organism, and not in the table's order.

Column: mmc2.xlsx-data-Table_S1_Subcellular_localization_of_specific_proteins_in_the_EVs_of_MSC
Caption: Table S1. Subcellular localization of specific proteins in the EVs of MSC
Genes (100): ACAA1, ACADVL, AHNAK2, AK2, AK3, AK4, ALDH18A1, ALDH1B1, APP, ARL6IP5, ARPC2, ATP5ME, ATP5MG, ATP5PD, ATP6V0A1, ATP6V0D1, ATP6V1B2, CAMK2D, CAPZB, CLIC1, CPNE1, CTSB, CYCS, DECR1, DHCR24, DLD, DLST, DSP, ECI2, ERGIC1, ERLIN2, ERO1A, ERP44, ESYT1, ETFA, FSCN1, GLS, GLUD1, GOT2, GPNMB, GSTK1, GYG1, GYS1, HK1, HSD17B4, HSPE1, IARS2, IDH2, IDH3B, IKBIP, JUP, KRT14, KRT16, KRT17, KRT6A, KRT8, KRTCAP2, LETM1, LRP1, MAP1A, MAP1B, MGST1, MRPL45, MTCH2, MYH11, MYOF, NCEH1, NDUFA9, NDUFS2, NSDHL, OAT, OGDH, OSBPL8, PBXIP1, PDCD6IP, PDHA1, PITRM1, PLOD3, PRDX3, PRNP, PSMD11, PTX3, PURA, RAB10, RAB2A, RAB9B, RPL28, RUVBL1, S100A8, SCAMP2, SEC22B, SOD2, SQOR, SQSTM1, SUCLG1, TCIRG1, TMCO1, TUFM, UGP2, UQCRC2
